Paper: PMC9640896
Gene lists read by software from the paper's tables and supplementary files (Rummagene). Names were converted to human gene symbols, whatever the organism studied; row order is not kept.

Column: 13054_2022_4193_MOESM1_ESM.docx-1-Protein_origin
Caption: processing were performed as previously described (the extended methodology is given in Additional file **1**)  Additional file 1: Supplementary Figure S1: S100A9 expression after epithelial injury. A. Urinary calprotectin (S100A8/A9) abundance 4 hours after cardiac bypass-surgery. B–F. Blood urea nitrogen (B), mRNA S100a9 (C), S100A9 immunostaining (D-E) and mRNA Kim1 (F) in sham mice and after bilateral renal ischemia/reperfusion (hours 6, 24 and 48). G–J. mRNA expression of S100a9 and Kim1 in MCT cells submitted to interleukin-1b (IL1β, 10 ng/mL) or tumor necrosis factor-1a (TNFa, 10 ng/mL) (G-H) or hypoxia (I-J). AKI, acute kidney injury; BUN, blood urea nitrogen; Norm, normoxia; Hyp, hypoxia. Supplementary Figure S2: Performances of the peptide-based signature to identify AKI that developed within the first 2 days following cardiac surgery. ROC curves with corresponding AUROC and 95% confidence intervals of the local clinical score (blue, pointed), the full 204 peptides-based score (red), the urinary NGAL level (yellow, pointed) and the nephrocheck ([IGFBP7].[TIMP2] product) in the validation cohort. Supplementary Figure S3: Reduction and combination of the peptide-based signature. A. ROC curves with corresponding AUROC and 95% confidence intervals of the local clinical score (blue, pointed), the full 204 peptides-based score (red), the reduced 17 peptides-based score (black, dashed) and the combination of local clinical and full peptide-based score in the validation cohort. B. List of peptides included in the reduced 17-peptides signature according to their parental protein. LMAN2, Lectin mannose binding 2 ; MGP, Matrix gla protein. Supplementary Figure S4: Performances of the 204 peptides-based signature and the reference urinary biomarker NGAL for AKI prediction in the external ICU validation cohort. A. ROC curves with corresponding AUROC and 95% confidence intervals of the 204 peptides-based score and the reference urinary biomarker NGAL to predict AKI after ICU admission. B. ROC curves with corresponding AUROC and 95% confidence intervals of the 204 peptides-based score and reference urinary biomarker NGAL to predict the development of AKI within seven days after admission. Supplementary Figure S5: Performances of the 204 peptides-based score for in-hospital mortality prediction. Odds-ratio (OR) of in-hospital mortality were calculated with unadjusted, Euroscore-II-adjusted or propensity score-adjusted logistic regression. Supplementary Table S1: Correlations between clinical characteristics and the 204-peptides-based score. BMI, body mass index; PAOD, peripheral artery obliterans disease; COPD, chronic obstructive pulmonary disease; LVEF, left ventricular ejection fraction; eGFR, estimated glomerular filtration rate; CBP, cardiac bypass; RBC, red blood cells. Supplementary Table S2: Performance of the peptide-based score to predict acute kidney injury in the external ICU validation cohort, according to the cause of admission to the int [...]
Genes (12): ALB COL11A2 COL17A1 COL1A1 COL1A2 COL3A1 FGB HBA1 LMAN2 MGP SERPINA1 TMSB4X
